Paper: PMC7529846
Gene lists read by software from the paper's tables and supplementary files (Rummagene). Names were converted to human gene symbols, whatever the organism studied; row order is not kept.

Column: v1.xml-Table_1-Isoforms
Genes (22): PDE1B, PDE10A, PDE6C, PDE7B, PDE1C, PDE6A, PDE1A, PDE4B, PDE4A, PDE4C, PDE7A, PDE4D, PDE2A, PDE6B, PDE3B, PDE11A, PDE8A, PDE9A, PDE6D, PDE8B, PDE3A, PDE5A
